Paper: PMC8086096
Gene lists read by software from the paper's tables and supplementary files (Rummagene). Names were converted to human gene symbols, whatever the organism studied; row order is not kept.

Column: 12859_2021_Article_4145.nxml--Gene
Caption: We presented the frequency of the top **1**  Eight significant SNPs, SNP pair and SNP sets identified in VBC, VBP, RBC, RBP, AR and SRMemoriesRTF2CNTNAP2FAM210BAPOEEPHX2SCARA3INPP5D
Genes (7): MIMS2, CNTNAP2, INPP5D, SCARA3, APOE, EPHX2, RTF2
